Source: Rummagene, which extracts columns of genes from supplementary tables. Genes are given as human symbols even where the study used another organism, and not in the table's order.

Genes (5): IL6, IL17A, IL10, IL4, IL2
Column: fimmu-15-1493182.nxml-Table_3-Unnamed_0

Paper: PMC11685205
